Paper: PMC5818322
Gene lists read by software from the paper's tables and supplementary files (Rummagene). Names were converted to human gene symbols, whatever the organism studied; row order is not kept.

Column: v1.xml-Table_1-Protein
Genes (10): FASN, SLC2A1, IDH2, LDHA, HK2, GAPDH, IDH1, GLS, NAMPT, PKM
